Paper: PMC9907931
Gene lists read by software from the paper's tables and supplementary files (Rummagene). Names were converted to human gene symbols, whatever the organism studied; row order is not kept.

Column: medi-102-e32861.nxml--Gene
Caption: analyzed by multivariate Cox regression (Fig. 7A). The results showed that FKBP5 (HR = 1.**2**)  Multivariate survival regression analysis of 4 hub genesFKBP5HSPD1IL7RFCER1AYY1
Genes (5): FCER1A FKBP5 HSPD1 IL7R YY1
